Gene lists read by software from the paper's tables and supplementary files (Rummagene). Names were converted to human gene symbols, whatever the organism studied; row order is not kept.

Genes (10): DPYSL5, FASLG, HES1, HEY1, JAG1, KLF5, ROCK1, RPL13A, TM4SF1, WASL
Column: mmc1.docx-1-Gene
Caption: Multimedia component 1

Genes (7): DPYSL5, FASLG, JAG1, KLF5, ROCK1, TM4SF1, WASL
Column: mmc1.docx-3-Target_gene
Caption: Multimedia component 1

Paper: PMC10227379
